Paper: PMC2907875
Gene lists read by software from the paper's tables and supplementary files (Rummagene). Names were converted to human gene symbols, whatever the organism studied; row order is not kept.

Column: v1.xml-Table_II-Hypermethylated_Genes
Genes (36): FOXD1, HR, TBR1, HOXA9, KCNC1, ASB18, SRCIN1, AIF1L, PDE6D, POGZ, SYNE1, HOXB5, TSPAN5, FGF14, BACH2, ALX3, ITPK1, SPRY1, ABR, DMTN, MAF, SULT4A1, MAPK11, CAST, OTP, SGPP2, KCNIP2, KCNK9, GRM6, TLL1, KCNA2, GNAL, STXBP6, ITGA11, NRG1, BMP6
